Paper: PMC7330039
Source: Rummagene, which extracts columns of genes from supplementary tables. Genes are given as human symbols even where the study used another organism, and not in the table's order.

Column: 41598_2020_Article_67846.nxml--Gene
Caption: numbers of known targets available for training (see Table 1). Tables 2, 3 and **4**  Top 5 predictions for breast cancerTBX5ZFP57GATA4NEUROD6INSM1
Genes (5): INSM1 GATA4 TBX5 NEUROD6 ZFP57
